Paper: PMC9768347
Gene lists read by software from the paper's tables and supplementary files (Rummagene). Names were converted to human gene symbols, whatever the organism studied; row order is not kept.

Column: Table4.XLSX-Sheet_1-Gene
Caption: Click here for additional data file
Genes (5): CDK9, ETV7, LYL1, MECP2, PHF2
